Source: Rummagene, which extracts columns of genes from supplementary tables. Genes are given as human symbols even where the study used another organism, and not in the table's order.

Genes (10): EIF2AK3, GAPDH, LAMP2, RB1CC1, HSPA5, WIPI1, RAB7A, FOXO3, ITPR1, GABARAPL2
Column: fendo-14-1164112.nxml--Genes
Caption: Figure 6A . The connectivity degree of top 10 hub DEARGs is detailed in **Table 3**  Connectivity degree values of top 10 hub DEARGs within the PPI networkGAPDHHSPA5GABARAPL2RAB7AFOXO3LAMP2RB1CC1EIF2AK3ITPR1EIF2S1

Genes (29): PRKAR1A, DNAJB9, SIRT2, PIK3R4, CX3CL1, DIRAS3, ITPR1, GABARAPL2, RAB7A, LAMP2, WIPI1, ERO1A, NAMPT, GNAI3, APOL1, KLHL24, FOXO3, RB1CC1, GAPDH, NFE2L2, VAMP7, EIF2S1, CHMP2B, NCKAP1, IL24, MAPK9, EIF2AK3, HSPA5, BNIP3L
Column: fendo-14-1164112.nxml--DEARGs; Table_1.docx-0-DEARGs

Genes (10): RB1CC1, EIF2S1, LAMP2, ITPR1, FOXO3, EIF2AK3, RAB7A, HSPA5, GAPDH, GABARAPL2
Column: fendo-14-1164112.nxml--Gene_symbol

Paper: PMC10200926
